Paper: PMC10908647
Source: Rummagene, which extracts columns of genes from supplementary tables. Genes are given as human symbols even where the study used another organism, and not in the table's order.

Column: 262_2024_Article_3657.nxml-Table_2-Gene_Mutated
Genes (30): ADAMTS12, ADGRG4, ANK2, APOB, COL11A1, CSMD1, CSMD3, DNAH9, FAT3, FLG, KEAP1, KRAS, LRP1B, MUC16, MUC17, NAV3, PAPPA2, PCDH15, PCLO, RP1L1, RYR2, RYR3, SPTA1, TNR, TP53, TTN, USH2A, XIRP2, ZFHX4, ZNF536
